Paper: PMC3797080
Gene lists read by software from the paper's tables and supplementary files (Rummagene). Names were converted to human gene symbols, whatever the organism studied; row order is not kept.

Column: pone.0076284.s013.xlsx-S3a-Unnamed_2; pone.0076284.s013.xlsx-S3b-Unnamed_2
Caption: were up-regulated when hPNPaseold-35 was depleted and down-regulated when hPNPaseold-35 was overexpressed (Figure 2B; **Table S3A**)  Potential hPNPaseold-35 regulated genes. Genes significantly regulated putatively by hPNPaseold-35 “directly” (A) & (B) and “indirectly” (C) & (D).(XLSX)  Click here for additional data file
Genes (77): ILF3, ALDH3A2, RAD21, SLC35E1, MAU2, SSX2IP, PRIM1, MBD3, RAD23A, RNF24, TXNIP, HLA-DQB1, TAF5, SMYD2, GOSR2, MACROH2A1, MED1, MKI67, BCLAF1, IGFBP3, DDX18, EIF4B, POLD3, NUP133, DUSP3, SPDL1, SRI, MTERF3, SART3, ZNF395, RBPJ, ALDOC, DDX3X, ASXL1, SETD5, EIF3A, DDX11, RAB23, NKIRAS2, DCUN1D4, EIF5, CHAF1A, CENPE, MELK, SF3B1, IMPDH2, GTF2F1, BRD4, BNIP3, SMARCA4, CCNG2, MCM4, DAZAP2, PALB2, DUT, DHRS12, CENPN, PITPNA, BRCA1, SAP30, STC1, PUM2, AK2, TRIM2, CRNKL1, ZC3H11A, INSIG2, SINHCAF, SRSF7, SLC5A3, SMC3, PNN, SMCHD1, LMCD1, CAPN3, TMEM97, ACTR2

Column: pone.0076284.s013.xlsx-S3c-Unnamed_2
Genes (59): IFI6, COL4A1, SDC2, RFK, ADGRG6, JAG1, BCL6, CYP51A1, MVP, RNF128, VGF, SRD5A1, SLC7A8, H2BC12L, BIK, TGFBR3, CADM1, CD164, PDLIM5, LAMP1, EPB41L3, STAM, NRAS, GPR137B, DGKD, DDR1, TGM2, TBX3, ACP5, DKK3, RAB31, TNFAIP3, SC5D, PLEKHB2, HPSE, FUCA1, LRP10, ATP6V0E1, MCAM, CEMIP, TFAP2C, PLSCR1, RPS6KA2, PTN, GPRC5B, CD47, CREG1, H2BC5, SEC23B, SSR1, H2BC12, RREB1, TM4SF1, RHOBTB3, PLPP3, SAR1B, IL1RAP, SLC16A1, MFSD1

Column: pone.0076284.s013.xlsx-S3d-Unnamed_2
Genes (60): VGF, PLEKHB2, MCAM, ADGRG6, BIK, MFSD1, TNFAIP3, IFI6, RPS6KA2, CD164, SSR1, LAMP1, EPB41L3, IL1RAP, NRAS, SDC2, STAM, PLPP3, BCL6, GPRC5B, RNF128, CYP51A1, TBX3, SAR1B, FUCA1, HPSE, ACP5, PLSCR1, CD47, RHOBTB3, SC5D, SLC7A8, SRD5A1, RFK, SEC23B, PTN, SLC16A1, LRP10, TFAP2C, JAG1, TM4SF1, H2BC12, MVP, DGKD, ATP6V0E1, DKK3, DDR1, TGFBR3, H2BC12L, PDLIM5, H2BC5, GPR137B, CADM1, CREG1, MPZL1, CEMIP, RREB1, TGM2, RAB31, COL4A1
